Paper: PMC11186706
Gene lists read by software from the paper's tables and supplementary files (Rummagene). Names were converted to human gene symbols, whatever the organism studied; row order is not kept.

Column: SRT-30-e13789.nxml-TABLE_1-Gene_symbol
Genes (16): ADCY1 ISL1 KRT20 LGALS7B MPPED2 MYO15A NEFL NEFM NHLH1 PEG3 POU4F1 POU4F3 SYN2 TFAP2A TFAP2B USH2A
